Gene lists read by software from the paper's tables and supplementary files (Rummagene). Names were converted to human gene symbols, whatever the organism studied; row order is not kept.

Genes (8): KRT86 CALB2 TGM1 NDUFA8 COL6A1 KRT5 HYOU1 KRT8
Column: srep44829.nxml--Gene
Caption: DMMs, which corresponds to the results from IHC with antibodies for CK5/6 and CKMNF116 (**Table 1**)  Examples of proteins that were significantly more abundant in epithelioid or sarcomatoid DMMCALB2KRT86RT19KRT5KRT8NDUFA8TGM1HYOU1COL6A1

Paper: PMC5372163
